Paper: PMC6940843
Source: Rummagene, which extracts columns of genes from supplementary tables. Genes are given as human symbols even where the study used another organism, and not in the table's order.

Column: ijms-20-06174.nxml--Human_Protein
Caption: of RuvBL1 and RuvBL2 as co-chaperones in the folding and stabilization of DNAI1-DNAI2 complex (**Table 2**)  Summary of the experimental data showing which component of ODA and/or IDA are missing in cilia assembled by the cells with mutated co-chaperone or DNAAFsRuvBL1-RuvBL2PIH1D1/MOT48PIH1D2WDR92SPAG1DNAAF1/ODA7DNAAF2DNAAF4DNAAF5DNAAF6DNAAF7LRRC6
Genes (12): DNAAF6, DNAAF1, DNAAF5, DNAAF10, RPAP3, PIH1D1, DNAAF4, DNAAF11, SPAG1, PIH1D2, DNAAF2, ZMYND10

Column: ijms-20-06174.nxml--Unnamed_0
Genes (9): PIH1D2, DNAAF6, DNAAF11, DNAAF4, DNAAF5, DNAAF10, ZMYND10, SPAG1, DNAAF2
